Paper: PMC10978987
Gene lists read by software from the paper's tables and supplementary files (Rummagene). Names were converted to human gene symbols, whatever the organism studied; row order is not kept.

Column: 42003_2024_6044_MOESM3_ESM.xlsx-Supplementary_data_5-Unnamed_2
Genes (33): KLF4, YY1AP1, CTNNB1, MRTFB, FYB1, ROCK1, TP53, PIEZO1, COL1A1, SRF, LMNA, FN1, APBB1IP, KLF2, PARVA, CEBPA, ILK, RACK1, TMX4, KCNK4, MYOCD, RAC3, TRIM63, MRTFA, RAC1, TAFAZZIN, JUN, CCDC88A, TCF4, DNMT1, FOXP3, PIEZO2, GATA4

Column: 42003_2024_6044_MOESM6_ESM.xlsx-Co_Alt_Fig_4abc-FERMT1
Genes (7): ITGB1, SKIC2, ILK, SKIC3, FERMT3, PARVA, FERMT2

Column: 42003_2024_6044_MOESM6_ESM.xlsx-Co_Alt_Fig_4abc-FERMT2
Genes (16): PICALM, SEPTIN9, PXN, FERMT1, PFKM, FERMT3, CTNNB1, SEPTIN11, VCL, MAPK1, PARVA, SMAD3, TGFBR1, ILK, LIMS1, ITGB1

Column: 42003_2024_6044_MOESM6_ESM.xlsx-Co_Alt_Fig_4abc-FERMT3
Genes (8): LSM8, EXOSC10, LIMS1, FERMT1, PARVB, PARVA, FERMT2, ILK

Column: 42003_2024_6044_MOESM6_ESM.xlsx-Hallmark_Coalt_Fig_4h-Unnamed_0; 42003_2024_6044_MOESM6_ESM.xlsx-Hallmark_Coalt_Fig_4h-Source_Data_for_Fig_4h; 42003_2024_6044_MOESM6_ESM.xlsx-Hallmark_Coalt_Fig_4h-Unnamed_14
Genes (39): MAPK1, BNIP3, TOPBP1, CDKN3, MYC, RAD51, CDC6, NFKB2, SERPINE1, MCM2, BRIP1, EXO1, CCNB1, DDB2, MCM4, E2F1, CDC25C, MEN1, GADD45G, XRCC2, BRCA1, TGFB1, NEIL1, EREG, CDK1, FANCD2, CHEK1, TRAF1, FBP1, RAD54L, CXCL9, CDC25A, MSH2, PLK1, RUNX1, NRAS, PRC1, TOP2A, CDX2

Column: 42003_2024_6044_MOESM7_ESM.xlsx-Kindlin1_DESEQ-Gene; 42003_2024_6044_MOESM7_ESM.xlsx-Kindlin2_DESEQ-Gene; 42003_2024_6044_MOESM7_ESM.xlsx-Kindlin3_DESEQ-Gene
Genes (44): ITGAV, SUN1, RAP1B, ITGAD, ITGA6, ITGB5, ITGB2, ITGAE, ITGA10, SYNE2, ZYX, ACTB, ITGAX, RAP1A, ITGB1, ITGA1, TLN2, PLCB2, ITGA5, ITGA11, ITGB6, ITGA7, SYNE1, ITGB4, ITGA9, ITGAL, EMD, ITGA2, ITGB3, ITGB7, TLN1, ITGA2B, ITGA4, YAP1, SUN2, ITGAM, LMNB2, LMNB1, ITGA8, SUN5, PXN, ITGB8, SUN3, ITGA3

Column: 42003_2024_6044_MOESM7_ESM.xlsx-Mechanochemical_CoAlt-Unnamed_1; 42003_2024_6044_MOESM7_ESM.xlsx-Mechanochemical_CoAlt-Unnamed_5; 42003_2024_6044_MOESM7_ESM.xlsx-Mechanochemical_CoAlt-Unnamed_9
Genes (54): KLF4, CEBPA, MRTFA, DNMT1, MARCHF1, ADGRE2, CTNNA1, AP1S1, RAC3, TRPV1, ACTR2, KLF2, TMX4, APBB1IP, TP53, ACTR3, PIEZO1, DNMT3A, FYB1, CCDC88A, ITGB1, TUBB, SKIC2, ADGRE5, KCNK4, TUBA1A, YY1AP1, CTNNB1, SMAD3, FBLIM1, ADGRG1, ADGRL1, PARVA, GSK3B, MRTFB, GATA4, RAC1, TAFAZZIN, TCF4, VCL, ACTN1, MYOCD, NFKB1, ADGRG6, ROCK1, FOXP3, TLN1, ADGRV1, BBS12, GABPA, VIM, KCNK2, SRF, PIEZO2
